Paper: PMC10789742
Gene lists read by software from the paper's tables and supplementary files (Rummagene). Names were converted to human gene symbols, whatever the organism studied; row order is not kept.

Column: 41419_2024_6441_MOESM2_ESM.xlsx-S9_ZBTB7B_signature-Table_S9_Summary_of_ZBTB7B_signature
Genes (140): ABCB10, ABCD3, ABHD14B, ACOX1, ACP6, ACSM5, ADH7, ADRA1B, AGT, AHCY, AK3, ALDH7A1, AMDHD1, AMOTL2, APOA2, APOC1, APOE, APOH, ARAP1, ARHGAP42, ASPSCR1, ATP8B1, AZGP1, AZI2, BCAR3, C1RL, C8A, C8B, CAPN8, CAT, CDKN2AIP, CHCHD10, CISD1, CPEB4, CUL1, CXCL12, CYP26A1, DCLK3, DHTKD1, DLC1, DPYD, DYRK2, EHMT1, EPG5, EVA1A, F11, FAH, FBXL17, FECH, GAS7, GGNBP2, GJB1, HAAO, HABP2, HAGH, HAL, HEBP1, HECTD1, HIBADH, HIPK1, HOOK3, HSD3B2, ID2, ITIH1, KANK1, KCNN2, KNG1, LAP3, LARP1B, LCAT, LRIG3, LYRM9, MCCC2, MET, MLLT10, MN1, MOCS1, MPST, MSL2, MYO1B, NADK2, NAGS, NAT8, NDST1, NECAB1, NTN3, OS9, PAOX, PCCB, PECR, PHYH, PINK1, PIPOX, PLG, PNPLA7, PON1, PRKD3, PROC, PROZ, PRR14, PTMS, PTPRJ, PXMP2, RBBP4, RDX, REPIN1, RNF114, RNF186, RORC, RUFY3, SCARB1, SEC63, SELENBP1, SEPHS2, SGPP1, SHMT2, SIL1, SLC10A1, SLC25A13, SLC25A23, SNAP47, SOD1, SSBP3, STARD10, SUDS3, TACC1, THNSL2, TLCD2, TM2D2, TOMM70, TTC36, TTC39C, UIMC1, UPB1, USF2, USP10, ZBTB7B, ZFHX2, ZFYVE1, ZFYVE21
